Paper: PMC13779667
Source: Rummagene, which extracts columns of genes from supplementary tables. Genes are given as human symbols even where the study used another organism, and not in the table's order.

Column: v1.xml-Table_2-Gene
Genes (13): CFI NPHS1 CTNS PKD2 CFH PKHD1 WT1 COL4A3 GLA NPHS2 COL4A5 COL4A4 PKD1
